Paper: PMC13670687
Gene lists read by software from the paper's tables and supplementary files (Rummagene). Names were converted to human gene symbols, whatever the organism studied; row order is not kept.

Column: 12931_2026_3819_MOESM7_ESM.xlsx-Top20_univariate_Cox-Gene
Genes (20): P4HA2, KRT17, IRAG2, PRODH, ANXA9, TNRC6B, MAP2K3, SCARB1, TENT5C, MINDY1, VPS50, TMEM164, FCMR, NDRG1, USP15, TYR, CBFA2T3, ABLIM1, HES1, PCDHB1

Column: 12931_2026_3819_MOESM8_ESM.xlsx-Gene_list-gene; 12931_2026_3819_MOESM8_ESM.xlsx-Spearman_matrix-gene; 12931_2026_3819_MOESM10_ESM.xlsx-Gene_list-bulk_13gene
Genes (12): MINDY1, VPS50, TMEM164, COQ8A, MAP2K3, PRODH, KRT17, CDKAL1, P4HA2, TENT5C, USP15, FCMR

Column: 12931_2026_3819_MOESM10_ESM.xlsx-Gene_list-selected_matrix_symbol
Genes (10): VPS50, MAP2K3, COQ8A, KRT17, MINDY1, CDKAL1, P4HA2, USP15, FCMR, TMEM164
